Paper: PMC9396802
Gene lists read by software from the paper's tables and supplementary files (Rummagene). Names were converted to human gene symbols, whatever the organism studied; row order is not kept.

Column: 40246_2022_Article_408.nxml--Gene_Transcript
Caption: into MetaboAnalyst 5.0. This online platform mapped the DEG list onto affected pathways (Table **3**)  Summary of RNA-sequencing-derived pathwaysCholesterol metabolismLIPGANGPTL4NPC2PPAR signalingPLIN2PPARGSerotonergic synapsePLA2G4AMAOA
Genes (5): CACNA1S, CLCN5, LRRK1, MANBA, SCP2

Column: 40246_2022_Article_408.nxml--Pathway
Genes (7): ANGPTL4, LIPG, MAOA, NPC2, PLA2G4A, PLIN2, PPARG
